Paper: PMC4649831
Gene lists read by software from the paper's tables and supplementary files (Rummagene). Names were converted to human gene symbols, whatever the organism studied; row order is not kept.

Column: cddis2014512x3.xlsx-Motif_enrichment_in_rd1-Supplementary_Table_2_Farinelli_et_al; cddis2014512x3.xlsx-Motif_enrichment_in_rd1-Unnamed_2
Caption: Click here for additional data file
Genes (28): AFF4, BRCA1, DMRT1, E2F3, GABPA, GCM1, HES5, HINFP, HMGN1, HOXC10, HOXC11, ID2, MTERF1, MTF1, MYC, MYCN, NFIB, NR2F1, NRL, PAX4, POLR3A, TBX15, TFCP2, TGIF2LX, XBP1, ZBTB33, ZBTB4, ZFP42
